Paper: PMC10701779
Gene lists read by software from the paper's tables and supplementary files (Rummagene). Names were converted to human gene symbols, whatever the organism studied; row order is not kept.

Column: MOL2-17-2584-s004.xlsx-Sheet1-Unnamed_0
Caption: of differentially expressed genes, and the RCN1 gene ranked second on the list. Table **S2**  Table S2. Abnormally expressed genes in the BMMC of AML patients (n = 5) compared with G‐CSF‐mobilized PBMC of healthy donors (n = 5)  Click here for additional data file
Genes (10): RTL3, HOXA6, SCHIP1, IGSF10, HOXB6, RCN1, HOXB5, HOXA10, CCDC169, RNF220

Column: MOL2-17-2584-s004.xlsx-Sheet1-Unnamed_4
Genes (7): OLFM1, PDZK1IP1, WNT7A, TGFBI, CABP5, TRPV4, TMEM40
